Paper: PMC3734218
Source: Rummagene, which extracts columns of genes from supplementary tables. Genes are given as human symbols even where the study used another organism, and not in the table's order.

Column: pone.0069843.s010.xls-Sheet1-Unnamed_1; pone.0069843.s012.xls-Sheet1-Gene
Caption: of strong relevance according to the BN-BMLA method are shown in Table 6 (see **Table S6**)  Probability of strong relevance to ALL susceptibility in different subgroups according to the BN-BMLA. (XLS)  Click here for additional data file
Genes (15): ABCB1 DHFR FPGS GGH GSTP1 MTHFD1 MTHFR MTR MTRR SHMT1 SLC19A1 SLC22A8 SLCO1B1 TPMT TYMS

Column: pone.0069843.s005.doc-0-Transporters_and_enzymes
Caption: GGH, GSTP1, SLCO1B1, SLC19A1, SLC22A8, TPMT in the folate metabolic pathway (Figure 1 and **Table S1**)  Functions and names of the key enzymes and transporter molecules involved in the folate metabolism. (DOC)  Click here for additional data file
Genes (13): ABCB1 DHFR FPGS GGH GSTP1 MTHFD1 MTHFR MTR MTRR SHMT1 SLC19A1 TPMT TYMS
